Paper: PMC11968387
Gene lists read by software from the paper's tables and supplementary files (Rummagene). Names were converted to human gene symbols, whatever the organism studied; row order is not kept.

Column: DataSheet1.pdf-2-Primer_name
Genes (10): RPS18 NPHS1 S100A8 SYNPO IL13 IL6 S100A9 IL4 NPHS2 TNF
